Gene lists read by software from the paper's tables and supplementary files (Rummagene). Names were converted to human gene symbols, whatever the organism studied; row order is not kept.

Genes (13): ACE2, CCL3, CDH1, CHEK1, CTSE, EHMT2, ESR1, FGF9, LGALS8, LTBR, MATK, RGMA, TNFRSF13B
Column: ACN3-6-1582.nxml--Peptide
Caption: associated with delta EDSS, delta T1‐hypo‐intense lesion volume, delta T2‐lesion volume, and PBVC (Fig. **4**)  Overview of overlapping significant markers for delta EDSS and different MRI parametersCHEK1CXCL13PIK3CA/PIK3R1PLXNC1SIGLEC9EDA2RIL20ACE2CSNK2A1PTNCATMPOCST5INSCTSE

Genes (14): ACE2, CAT, CHEK1, CSNK2A1, CST5, CTSE, CXCL13, EDA2R, IL20, INS, MPO, PLXNC1, PTN, SIGLEC9
Column: ACN3-6-1582.nxml--Protein_name

Paper: PMC7651845
